Paper: PMC11343784
Source: Rummagene, which extracts columns of genes from supplementary tables. Genes are given as human symbols even where the study used another organism, and not in the table's order.

Column: 401_2024_2788_MOESM1_ESM.xlsx-Table_S1C-Unnamed_1
Genes (57): ANLN, ASPM, AURKA, AURKB, BRCA2, BUB1B, C12orf56, CCNA2, CCNB1, CCNB2, CCNF, CDC20, CDC6, CDCA7, CENPE, CENPF, CEP55, CKAP2L, COL5A1, COL5A2, DDIAS, DEPDC1, DEPDC1B, DLGAP5, E2F7, ECT2, FOXM1, HASPIN, HBE1, HMMR, HOXA11, IGF2BP1, IGF2BP3, KIF11, KIF14, KIF18A, KIF20A, KIF2C, KIF4A, KNL1, KPNA2, LMNB1, MKI67, MYBL2, NCAPH, NEK2, NKX2-6, PLK1, PRAME, PRR11, SACK1D, SGO1, SKA3, TICRR, TPX2, TRIML2, ZG16
